Paper: PMC5302929
Gene lists read by software from the paper's tables and supplementary files (Rummagene). Names were converted to human gene symbols, whatever the organism studied; row order is not kept.

Column: oncotarget-07-56480.nxml--Gene
Caption: In phase 1, among 1**2**  SNPs significantly associated with age at diagnosis of pancreatic cancer in the discovery phase, validation phase, and pooled analysisAdjusted HRa(95% CI)miR-412ZNF217RAB22AKDELR2SMAD2CDKN2BmiR-612SERAC1
Genes (6): CDKN2B KDELR2 RAB22A SERAC1 SMAD2 ZNF217
